Paper: PMC11867302
Source: Rummagene, which extracts columns of genes from supplementary tables. Genes are given as human symbols even where the study used another organism, and not in the table's order.

Column: main.nxml-Table_1-Type
Genes (22): ASIC3, B4GALT1, CAT, CRHR1, EEF2, FUBP1, GALM, GBA1, HLA-A, HLA-DRB1, ICAM3, IFNAR1, ITGB2, MAPT, NCR3, NOTCH4, PNPO, PSIP1, RHEB, TNF, WHR1, YY1AP1

Column: mmc1.xlsx-HET_results-gene_id
Genes (12): EHMT2, HEXIM1, HLA-C, HLA-DPB1, HLA-DRB1, HLA-G, IER3, ITGB2, PPT2, VARS2, WHR1, ZSWIM7

Column: mmc1.xlsx-ST1-Unnamed_4
Genes (5): DPP9, IFNAR2, OAS1, OAS3, TYK2

Column: mmc1.xlsx-ST2-Unnamed_9
Genes (27): ARL17A, ARL17B, COMMD7, EHMT2, FUBP1, HLA-C, HLA-DPB1, HLA-DRB1, HSPA1B, ICA1L, ICAM4, KRTCAP2, LRRC37A2, LTB, LY6G5C, MAPT, NCR3, NSF, NUCKS1, NXPE3, POU5F1, PRRT1, PSMD3, RAB2A, TNF, UQCRQ, ZNF414

Column: mmc1.xlsx-ST3-Unnamed_1; mmc4.xlsx-Table_S3-Unnamed_1; mmc4.xlsx-Table_S3-Unnamed_2
Genes (119): ABCF1, AIF1, ARL17A, ARL17B, ASIC3, ATAT1, ATF2, ATP5PO, ATP6V1G2, B4GALT1, BAG6, C12orf57, C6orf136, CAT, CCHCR1, CENPV, CHLSN, COMMD7, CRHR1, DDR1, DXO, EEF2, EHMT2, FLOT1, FRS3, FUBP1, FUT2, GABBR1, GALM, GBA1, GOLGA8Q, GSDMA, GSDMB, GTF3C2, HEXIM1, HLA-A, HLA-C, HLA-DPB1, HLA-DRB1, HLA-G, HSD17B14, HSPA1B, HSPA1L, ICA1L, ICAM3, ICAM4, IER3, IFNAR1, IFNAR2, IRF1, ITGB2, KANSL1, KLC1, KRTCAP2, LAMTOR4, LBH, LRRC37A2, LST1, LTB, LY6G5C, MACF1, MAPT, MOSPD3, MRPS6, MSH5, MSTO1, NBEAL2, NCOR1, NCR3, NEXN, NOTCH4, NPC2, NSF, NUCKS1, NUP42, NXPE3, OAS1, OAS3, OCIAD1, ORMDL3, OSTM1, PNPO, POU5F1, PPP1CB, PPP1R10, PPT2, PRRT1, PSIP1, PSMD3, RAB2A, RAPGEF5, RHEB, SCAMP3, SDR39U1, SGTB, SLC22A31, SLFN5, SNRPD2, SPEF2, STAG3, TAF6, TCF19, TCOF1, TECR, TNF, TOMM7, TPD52, TTC19, UBE2E1, UQCRQ, VARS2, VMAC, VPS52, WDR46, WHR1, YY1AP1, ZNF311, ZNF414, ZSWIM7

Column: mmc4.xlsx-Table_1-Unnamed_1
Genes (24): ASIC3, B4GALT1, CAT, CRHR1, EEF2, EHMT2, FUBP1, GALM, GBA1, HLA-A, HLA-C, HLA-DRB1, ICAM3, IFNAR1, ITGB2, MAPT, NCR3, NOTCH4, PNPO, PSIP1, RHEB, TNF, WHR1, YY1AP1

Column: mmc4.xlsx-Table_S5-Table_S5_Single-cell_transcriptome_differential_gene_analysis_DEG_results_for_all_of_our_potential_causal_genes_analyzed_by_MR_and_colocalization
Genes (91): ARL17A, ARL17B, ASIC3, ATAT1, ATF2, B4GALT1, BAG6, C6orf136, CAT, CCHCR1, CENPV, CHLSN, COMMD7, CRHR1, DXO, EHMT2, FRS3, FUBP1, FUT2, GALM, GOLGA8Q, GSDMA, GSDMB, GTF3C2, HEXIM1, HLA-A, HLA-C, HLA-DPB1, HLA-DRB1, HLA-G, HSD17B14, HSPA1L, ICA1L, IER3, IRF1, ITGB2, KANSL1, KLC1, KRTCAP2, LAMTOR4, LBH, LRRC37A2, LST1, LTB, MACF1, MOSPD3, MRPS6, MSH5, NBEAL2, NCOR1, NEXN, NOTCH4, NPC2, NUCKS1, NUP42, NXPE3, OAS1, OAS3, OCIAD1, ORMDL3, OSTM1, PNPO, PPP1CB, PPP1R10, PPT2, PRRT1, PSIP1, PSMD3, RAB2A, RAPGEF5, RHEB, SCAMP3, SDR39U1, SGTB, SNRPD2, SPEF2, TCF19, TCOF1, TECR, TNF, TOMM7, TPD52, TTC19, UQCRQ, VMAC, VPS52, WHR1, YY1AP1, ZNF311, ZNF414, ZSWIM7

Column: mmc4.xlsx-Table_S6-Unnamed_1; mmc4.xlsx-Table_S6-Unnamed_2
Genes (112): ABCF1, AIF1, ARL17A, ARL17B, ASIC3, ATAT1, ATP5PO, ATP6V1G2, B4GALT1, BAG6, C12orf57, CAT, CCHCR1, CENPV, CHLSN, COMMD7, CRHR1, DDR1, DXO, EEF2, EHMT2, FLOT1, FRS3, FUBP1, FUT2, GABBR1, GALM, GBA1, GOLGA8Q, GSDMA, GSDMB, HEXIM1, HLA-A, HLA-C, HLA-DPB1, HLA-DRB1, HLA-G, HSD17B14, HSPA1B, HSPA1L, ICA1L, ICAM3, IER3, IFNAR1, IFNAR2, IRF1, ITGB2, KANSL1, KLC1, KRTCAP2, LAMTOR4, LBH, LRRC37A2, LST1, LTB, LY6G5C, MACF1, MAPT, MOSPD3, MRPS6, MSH5, MSTO1, NBEAL2, NCOR1, NCR3, NEXN, NOTCH4, NPC2, NSF, NUCKS1, NUP42, NXPE3, OAS1, OAS3, OCIAD1, ORMDL3, OSTM1, PNPO, POU5F1, PPP1CB, PPT2, PRRT1, PSIP1, PSMD3, RAB2A, RAPGEF5, RHEB, SCAMP3, SDR39U1, SGTB, SLC22A31, SLFN5, SNRPD2, SPEF2, STAG3, TAF6, TCF19, TCOF1, TNF, TOMM7, TPD52, TTC19, UQCRQ, VARS2, VMAC, VPS52, WDR46, WHR1, YY1AP1, ZNF311, ZNF414, ZSWIM7

Column: mmc4.xlsx-Table_S8-Unnamed_1; mmc4.xlsx-Table_S8-Unnamed_2
Genes (20): ATP6V1H, B3GALT4, C6orf136, CCDC88A, DIRAS1, HLA-DPA1, HMBOX1, KRT81, MSANTD4, MTG1, PTPN4, RAC2, RBAK-RBAKDN, RPA2, SPATA13, THOC7, TMEM230, TSPAN14, VCL, ZNF138

Column: mmc4.xlsx-Table_S9-Unnamed_1; mmc4.xlsx-Table_S9-Unnamed_11
Genes (26): EEF2, GBA1, GSDMB, GTF3C2, HSPA1L, ICA1L, ICAM4, KLC1, LAMTOR4, LST1, NCOR1, NEXN, NUCKS1, NUP42, NXPE3, OAS1, ORMDL3, PNPO, PPP1CB, PSIP1, PSMD3, SGTB, TAF6, TTC19, UQCRQ, ZSWIM7

Column: mmc4.xlsx-Table_S12-Table_S12_DeepHPI_predictions_of_107_causal_genes_targeted_to_SRS_COV-2_proteins_in_this_study
Genes (106): ARL17A, ASIC3, ATAT1, ATF2, ATP6V1G2, B4GALT1, BAG6, C12orf57, C6orf136, CAT, CCHCR1, CENPV, CHLSN, COMMD7, CRHR1, DXO, EEF2, EHMT2, FLOT1, FRS3, FUBP1, FUT2, GALM, GBA1, GOLGA8Q, GSDMA, GSDMB, GTF3C2, HEXIM1, HLA-A, HLA-C, HLA-DPB1, HLA-DRB1, HLA-G, HSD17B14, HSPA1B, HSPA1L, ICA1L, ICAM3, IER3, IFNAR1, IRF1, ITGB2, KANSL1, KLC1, KRTCAP2, LAMTOR4, LBH, LRRC37A2, LST1, LTB, MACF1, MAPT, MOSPD3, MRPS6, MSH5, MSTO1, NBEAL2, NCOR1, NCR3, NEXN, NOTCH4, NPC2, NSF, NUCKS1, NXPE3, OAS1, OAS3, OCIAD1, ORMDL3, OSTM1, PNPO, PPP1CB, PPP1R10, PPT2, PRRT1, PSIP1, PSMD3, RAB2A, RAPGEF5, RHEB, SCAMP3, SDR39U1, SGTB, SLC22A31, SLFN5, SNRPD2, SPEF2, STAG3, TCF19, TCOF1, TECR, TNF, TOMM7, TPD52, TTC19, UBE2E1, UQCRQ, VMAC, VPS52, WDR46, WHR1, YY1AP1, ZNF311, ZNF414, ZSWIM7

Column: mmc4.xlsx-Table_S13-14-Table_S13_Protein_protein_interaction_PPI_network_results_of_our_novel_causal_genes_expressed_proteins_and_SRS_COV-2_protein_related_proteins_by_String
Genes (45): ASIC3, ATAT1, B4GALT1, C12orf57, C6orf136, CENPV, CHLSN, DXO, EHMT2, FRS3, FUBP1, GALM, GSDMA, GTF3C2, HEXIM1, HSPA1B, HSPA1L, ICA1L, LAMTOR4, LBH, MRPS6, MSH5, NBEAL2, NCR3, OSTM1, PNPO, PPT2, PRRT1, PRSS57, RAPGEF5, RHEB, SDR39U1, SH2D3A, SH2D3C, SPECC1, SPEF2, TCOF1, TPD52, UBE2E1, VPS52, WDR46, WHR1, YY1AP1, ZNF311, ZNF414

Column: mmc4.xlsx-Table_S13-14-Unnamed_1
Genes (325): AATF, ABCB8, ACAA2, ACACB, ACAD9, ACTN4, AFG2B, AKR1A1, AKR1B1, AKR1B10, ALB, ALDH18A1, AP1G1, AP1M1, AP2A2, AP2M1, AP3B1, APBB1, APRT, ARFIP1, ARL6IP5, ASPH, ATP5F1D, ATP5PO, ATP6AP1, ATP6V1A, AURKAIP1, BAG2, BAG5, BAG6, BANF1, BCL11B, BIRC6, BRD2, BRD4, BYSL, C6orf47, CALU, CANX, CASK, CBX3, CCDC186, CCDC22, CCDC93, CCND1, CDC37, CEMIP, CHID1, CHMP2B, CHPF, CLPTM1L, CLTC, CLTRN, COG2, COG3, COG4, COMMD8, CPSF3, CREB3, CRX, CSNK2A2, CSNK2B, CTR9, CTSD, DDX10, DDX21, DDX56, DHCR24, DHX8, DKC1, DNA2, DNAJA2, DNAJB11, DNAJB6, DNAJC16, DNAJC19, DNAJC2, DNAJC7, EEF1A1, EEF1D, EEF2, EGR1, EIF2S2, ELOC, ERGIC2, ERP44, ETFA, EXOC3, EXOSC2, EXOSC3, EXOSC5, EXOSC8, FCER1G, FKBP15, FKBP4, FKBP8, FLOT2, FUT2, GAN, GANAB, GAPDH, GART, GCC1, GCC2, GCN1, GFER, GOLGA3, GOLGA7, GOLGB1, GRIPAP1, GRPEL1, GSK3B, GTF2F2, GUSB, H1-4, H2AC20, H3-4, H3-7, HAT1, HDAC2, HK3, HLA-A, HLA-C, HMGN1, HNRNPAB, HPRT1, HSD17B12, HSP90B1, HSPA1A, HSPA5, HSPD1, HSPE1, IFT20, IGF2BP1, IGF2R, IMMT, IMPDH2, INTS2, INTS7, IPO11, JAKMIP1, KCTD13, KRAS, LAMTOR1, LARP7, LMNB1, LNX2, LSG1, LST1, MAT2B, MCM3AP, MDN1, MEPCE, MIA3, MOGS, MPHOSPH10, MRNIP, MRPL11, MRPS2, MRPS25, MRPS27, MRPS5, MTHFD1, MYH9, MYL12B, NAPG, NCOR1, NGDN, NME3, NOL10, NOP56, NQO1, NSDHL, NUP214, NUP35, NUP42, NUP54, NUP62, NUP93, NUP98, OFD1, PANX1, PARP1, PDIA3, PDLIM2, PDS5A, PFKFB3, PFKP, PGK1, PGM1, PIGO, PKM, PKP2, PLXNB2, PNPO, POFUT1, POM121C, PPA1, PPFIBP1, PPIB, PPM1B, PPP2R2C, PPT1, PRAF2, PRKAG2, PRKDC, PRPS2, PSAT1, PSMD2, PSME2, PTBP2, PVR, RAB1A, RAB2A, RAB43, RAB5C, RAB8A, RAE1, RAP1GDS1, RBM28, RBM41, RBX1, RCHY1, RCN2, REEP6, REL, RETREG3, RIC1, RIPK1, RNF40, RNF41, RPAP1, RPL13, RPL36, RPL38, RPS10, RPS13, RPS19, RPS24, RPS4X, RPS6, RPS8, RPS9, RRBP1, RRP9, RSL1D1, SCARB1, SDCBP, SDHA, SEC13, SEC16A, SEC24C, SEC31A, SEC61A1, SEC63, SERPINH1, SET, SETD2, SGPL1, SHMT2, SIL1, SIRT5, SLC26A2, SNX27, SOAT1, SORD, SPCS2, SPTAN1, SRC, SSBP1, STEAP3, STOM, STOML2, STRBP, STUB1, STX10, STX16, STX5, STX6, TACC1, TBC1D22B, TBL3, TEX11, TFB1M, TFRC, TM2D3, TMF1, TNF, TOMM70, TP53, TPD52L2, TPI1, TPM3, TPM4, TRIM27, TRIM29, TRMT1, TXNDC5, UBAP2L, UBE3A, UBXN8, UPF1, VAMP2, VAMP4, VCL, VDAC1, VDAC2, VEZT, VPS16, VPS39, VPS45, VTI1A, VTI1B, WDR41, WDR77, WRAP73, XPO1, XPO5, XRCC5, YKT6, ZC3H18, ZC3H7A, ZDHHC5, ZMIZ2, ZNF274

Column: mmc4.xlsx-Table_S17-Unnamed_1
Genes (15): BAG6, CAT, CCHCR1, FUT2, HLA-A, HLA-C, HLA-G, LRRC37A2, LTB, NUP42, OAS1, TNF, UQCRQ, VMAC, ZSWIM7
